Paper: PMC10727365 (part 5 of 5)
Gene lists read by software from the paper's tables and supplementary files (Rummagene). Names were converted to human gene symbols, whatever the organism studied; row order is not kept.

Column: pntd.0011803.s012.xlsx-Protein_Coding_Genes_in_Stage_2-Gene_ID
Genes (840): TVP23A, BOD1L1, CLEC17A, SELE, ENKUR, MCMBP, SPDYE5, CXCL16, PSMB9, FHOD3, CD74, H2BC4, SNX22, PUS10, OXA1L, USF3, PRELID1, HSP90AA1, NBPF20, RUNX3, APBB2, H2BC5, CXCR6, SLC4A5, NDUFS8, RANBP3L, NRN1, LILRB2, TSLIG3C, USP32, POLG, SH2D4A, FCER1G, CHUK, GSDMD, PFKFB2, GUCY2C, CDK2AP1, GGCX, CLOCK, CPHXL2, PLEKHG6, RNASE2, CREB3, CHRNA2, KDM1B, HECTD1, TMEM184C, TMEM107, EOMES, COX20, GLI1, ZNF638, TREML1, GPR34, SPON1, NRCAM, DCAF10, DEPP1, THRB, KRAS, ERMP1, AP1AR, LIN9, FCGR1A, TSPYL1, CNOT11, A2M, SAMD14, LCP1, PTGR1, CENPU, MED23, VGLL4, GPR18, MLLT10, ACTG1, LIPM, MNDA, C1orf146, MBOAT4, LRRC34, LIPF, NBPF15, SULT1B1, H1-5, ZC3H8, RASGRP1, ZNF740, NSA2, MROH8, GPR15, B3GNT9, HBZ, RIOK2, SND1, GLO1, TRAPPC14, LRRC41, DTNB, PTCHD1, PPP2R5D, WDR86, AQP11, SLC5A10, BTF3, ZBTB20, RPS15, FBXO40, BSCL2, SLC24A1, GAREM1, TSNAX, RUVBL1, APOBR, MAX, BMAL1, CCDC68, NCOR1, TARBP2, B2M, TMEM50B, M1AP, SRGN, DCTN2, IFI16, MAP3K13, STK16, ZNF48, GASK1B, GLIPR1L1, CNTN4, KIF5A, CLEC4E, RAMP3, GABARAPL2, ZNF460, SLC51A, S100A12, SYT2, OMD, CCDC86, PMCH, CC2D2A, SLC6A6, THUMPD1, MAGI3, RPL37A, SPG11, PELI1, PKMYT1, CAPN3, MNS1, PHF19, CCDC47, CCT8, TSR1, CIMIP2A, SMG7, EIF3H, ANKRD13D, GPANK1, ZNF83, GPR27, HECW2, NEB, DIPK1A, CREBZF, CARM1, MRFAP1L2, CTSS, CCDC141, MYL5, NFE2L3, NAT8, MCAM, MXD3, LRRK2, IL19, CYREN, RABEP1, GRIP2, RPS3A, SLC25A44, TMEM223, ATP1B3, TNFAIP3, DLEU7, PTPRK, FUCA2, RALBP1, ELFN2, DAZAP2, PAPLN, CABP7, GATC, PSTPIP2, KLB, GLT1D1, SNX21, JMJD8, LYZ, UNC93B1, PTPN14, FAN1, DNAJC14, SEC22C, PFN2, WDR12, AVIL, RPL13A, ADH4, STUB1, ZNF562, PCM1, MGAM, H2BC12, CHAC2, FNDC3A, ZNF214, CDK5RAP2, SPDYE16, PRICKLE3, PDZD11, TPT1, LIPK, UBXN11, GABPA, LRTOMT, NR2C2AP, ACTB, MYOT, CISD2, DHFR, SAMD15, GUK1, FOCAD, CIITA, SMC1B, SUMF1, S100P, RMDN1, MATN2, IFT38, NEK6, MMRN2, ZNF732, AFF1, FYB1, CYBA, SELL, ELK3, SECISBP2, SLC26A8, GTPBP8, MED8, IAH1, DMD, EPHA1, ZNF124, NEIL2, CDKL1, ZNF529, SLC31A2, RPS27, AGK, CD48, LONP2, DERL3, CETP, L3MBTL3, ROCK2, GPR183, TRAPPC4, SMAD9, ZBED11, TMEM131L, RPL19, FPR2, SELENOP, DNAJB14, ATP5F1A, TRPV5, LIPN, FCN1, ANAPC11, CLEC5A, RNASEL, TSPAN18, ACE2, REST, UQCC6, EMG1, NPRL3, RIPOR2, UGT2B11, ACSM1, MORC3, DENND11, DCPS, SLC25A38, IFT46, SPIDR, GNPNAT1, OR5K2, OGN, XPO1, HVCN1, MMP19, ATL1, HYCC2, LRRN3, USP44, ZNF575, CNNM2, DCBLD2, DEFB131B, TENM1, ARHGAP9, POLR3H, SH3BGRL, MEGF9, KLRK1, TP53BP2, TASOR, CCDC69, NQO2, SUCNR1, ZNF550, CHRNB2, APC2, ANXA10, WRNIP1, PAPSS2, TMSB4X, PHKG1, TMEM44, EXOSC9, MRPL16, ZNF276, SNAPIN, TMA16, POU2F1, LRIF1, SESN3, B9D1, METTL21C, H2BC21, SLC12A6, FOXK2, H1-2, C3AR1, LRRC7, CCDC61, CALD1, FTL, TADA2B, NT5DC4, TUBGCP4, PTPRC, CDK4, LRRC59, CYFIP1, GIMAP4, SAE1, FBXO24, TRMT112, TMEM121B, PLBD1, SH3BGRL3, H1-3, CRB2, FILIP1L, HBB, CRYBG1, RPL23A, GDF9, CALR, KCNJ2, C1QTNF7, MAML3, MKX, GCA, TMEM161B, HLA-DRA, ECM2, EIF2AK1, TSPAN31, AGT, ASPN, ACOXL, RPS25, H4C9, NECAP2, SLF1, ZACN, HNRNPA1, KIAA1614, AIM2, IMPG1, LIX1, ATF7IP, NDUFA3, TMEM192, TRAPPC2, RESF1, PRR19, ZNF814, IGFL4, CAPN12, C11orf65, TRIM14, UBB, DDHD2, GK3, SLA2, HABP4, RHCE, PANK2, CLMN, BCAS1, SKP1, PDHB, BASP1, HMGB2, SELPLG, PTPRE, SMTNL1, ERG28, TECPR1, SAMD9, HECTD2, HINT1, SRP14, MAPK7, TPRG1, ARHGDIB, CHST15, BHLHE41, P2RY8, ENOSF1, EEIG2, SUN2, EME1, DOK6, FTH1, RAD9A, KLRG1, AKAP5, ABHD12B, PCYOX1, PCGF3, COX6C, ACTR1A, ITM2A, ARMC5, ADAMTSL4, EVA1C, PGAP2, SNRPD1, ELP5, STARD4, MAN1A1, PLN, SWI5, G6PD, LRIG1, DNAH14, DHRS1, RPS28, MGST2, C22orf15, TMEM79, ZNF506, TRABD2A, FAM217B, SLC30A6, CLEC2B, KIF26B, STARD10, TINF2, CCDC73, MAL, CPHXL, EML6, HLA-F, WDR74, RAB1A, UBA52, JCHAIN, MYO5B, RPL21, DKC1, BSN, H4C3, STXBP5L, CCR9, ZNF582, STARD3NL, GPR82, H2BC6, THOC6, ZNF790, CSNK1A1L, SLC5A2, TMEM126A, NOPCHAP1, CD274, RNF39, EOLA1, MAPK14, RPL10, TTC14, ACTMAP, KCNH7, UPP2, ACSBG1, THAP9, TYW1, NR3C2, USP35, NR4A2, SLC22A23, CCN6, PRC1, ELOVL2, MSTO1, UBA5, SNTB1, MFAP1, LYSMD1, CREB5, REV3L, PACRG, ITGB1BP1, LIMD1, STOM, H2BC18, C5orf34, MTFR1, EPB41L5, CDS1, ZNF771, WDR55, NUDT11, ZBED4, PRR3, MFN1, DNAH17, COA5, ARL8B, GRPEL2, SLC39A7, RPL37, ODF2L, MTHFD1, LCORL, RBMXL1, RAPH1, SMARCC2, INSL6, PLTP, GLT8D2, FOXRED1, CBLIF, WDR73, MMACHC, SBSPON, MRPL40, PSAP, RNF175, SLC25A35, HLTF, MINDY4B, NONO, MTIF2, LY9, USP45, RECK, RMND5B, OPA3, P2RY13, RBM4B, HNRNPA3, TWF2, POLG2, MSMP, SCAMP1, ASCL5, LYSMD4, EMC9, VAT1, UQCC1, LXN, CCDC90B, NUDT19, UTS2B, YBX3, AP5B1, PFN1, KCNRG, CEP83, SIMC1, DDIT3, HPS4, METTL9, GUF1, BBIP1, B3GALT1, HSBP1L1, LAMTOR3, BLK, RPA3, RPF1, MED25, IGSF6, AGPAT1, SLC26A3, PRCP, RWDD2B, LIPJ, TMEM9B, WDR83, XPO6, BMP6, THAP3, S1PR5, EPGN, ASB8, ZNF80, GIGYF1, SMIM19, CD14, AGBL3, OAZ2, MIER1, ADAM28, NSMAF, HFE, PRKAR1A, RD3L, ABHD1, CYBB, SNX32, NOP9, OR52W1, ADCY3, RSPH9, ZNF593OS, BTBD1, LIMS2, FKBP5, TMEM220, FRAT1, RNF103, TMED1, INTS8, DCAF13, WDFY2, EEF2KMT, EIF4G2, LTB4R2, BBS1, SURF2, GOLGA1, FAM228B, NDUFA6, ANKH, ANGPTL5, SP140, NCBP1, BCL9, NAA15, SMARCB1, SH3KBP1, GLMP, HIF1A, RGS16, GAB2, ZNF518A, PTRH2, YBX1, STX19, RAPGEF3, BTBD6, TCHP, UNC5A, ARPC4, PIAS1, PIP4K2B, TMEM91, RABEP2, POFUT4, CERK, ECT2L, CHPT1, RMC1, CCDC179, ACTR3C, SPEF2, RPS2, PDAP1, HDLBP, SLC8A1, DDX28, MSN, TOR2A, LAMA5, KATNA1, RPL31, S100A8, PSMC3IP, RBBP4, SAMD12, MIMS2, GNS, TYMS, TLR8, ENDOG, NOL8, VAMP5, ADAM17, AFTPH, METTL22, KCNB1, CUEDC1, OSGEPL1, ATP6V1C2, S100A9, CALCA, SPDYE6, DCLRE1A, SDCCAG8, RAC2, IL5RA, ENO3, GCC1, UNC45A, TMSB10, DDI1, ZNF354C, FTSJ3, CLRN1, PKD2L2, RPL13, PEX39, AKAP7, CCL4L2, SRPK2, LRRC19, TAF10, TKFC, DDX5, CHPF2, DYNLT2, DENND2D, ELMOD3, ORMDL1, CKAP2L, ZNF585A, SRRD, RPS9, TMEM272, RPS4X, ITGB2, UGT2B28, NOXRED1, LAMTOR4, IDH2, MARCHF3, IL21, CLEC9A, ACAT2, UBTF, PZP, VSIG4, MARCHF8, GCNT2, LHFPL5, FREM3, GPX4, NEMF, GALNT7, MEF2A, ADAMDEC1, SRI, TRMT13, LRCH3, SLC25A30, CTRL, CIPC, MEA1, PSMD7, NTPCR, RPS7, TSC22D1, GLOD5, CMC1, ATAD5, DNAH10, ALG1, SARM1, VCAN, NFE2L2, NAXE, OST4, SMIM10L1, FCGR2A, AMPD3, RPL29, PRSS33, AGA, ADCY4, SMURF1, SMIM18, POLR1C, TLDC2, TCP11L1, TNFSF10, DLEC1, ACSL1, TCN1, EXOSC8, RPL32, PROK2, NDUFB2, EIF4E3, SLC24A5, SNX30, PROB1, EIF2S2, CLEC4D, ARHGAP11B, FSIP2, RGS2, ROPN1B, SLC2A13, NPIPB11, RPL18A, GPM6B
